Paper: PMC4180435
Source: Rummagene, which extracts columns of genes from supplementary tables. Genes are given as human symbols even where the study used another organism, and not in the table's order.

Column: pone.0107748.pdf-7-Alternatives
Genes (6): PRTN3, UBE2D1, MAPT, OPN1SW, DBT, FLVCR2

Column: pone.0107748.pdf-8-Unnamed_3
Genes (6): DBT, TRIM39, UBE2D1, PRTN3, OPN1SW, MAPT
